Paper: PMC12751893
Gene lists read by software from the paper's tables and supplementary files (Rummagene). Names were converted to human gene symbols, whatever the organism studied; row order is not kept.

Column: 13065_2025_1689_MOESM1_ESM.xlsx-kinase-Plate_Location
Genes (34): ACKR2, ARHGEF15, ATP5PF, BAG6, C12orf57, C3, C4A, C5, C6, C6orf47, C7, C9, CD80, CLIC1, DIO2, ENPP3, F11, F2, F3, F5, F8, F9, GPANK1, H1-0, HMX1, HSPB8, MAB21L3, MSH5, NDUFA2, RLN2, SEMA4D, TWF1, UBA7, WHR1

Column: 13065_2025_1689_MOESM3_ESM.xlsx-Sheet1-Plate_Location
Genes (12): C12orf57, C5, C7, CENPX, F10, F2, F3, F5, HMX1, NDUFA2, PLEKHM1, UBA7
